Gene lists read by software from the paper's tables and supplementary files (Rummagene). Names were converted to human gene symbols, whatever the organism studied; row order is not kept.

Genes (9): JAK1 JAK2 STAT4 TYK2 STAT6 STAT2 STAT1 STAT3 JAK3
Column: cells-08-00898.nxml--JAK_STAT_Member
Caption: of over 50 type I and type II cytokines, growth factors, and hormones [5,6] (**Table 1**)  Member proteins of the JAK/STAT system and upstream molecules, which signal via the respective proteinJAK1JAK2JAK3TYK2STAT1STAT2STAT3STAT4STAT5STAT6

Paper: PMC6721755
